Paper: PMC11091653
Source: Rummagene, which extracts columns of genes from supplementary tables. Genes are given as human symbols even where the study used another organism, and not in the table's order.

Column: jad-98-jad240063.nxml-Table_2-GPCR
Genes (33): ADRB1, CMKLR1, CCR8, CALCA, ADRA1A, CXCR3, CCR2, ADRB3, ADRB2, ADRA1B, CXCR1, CXCR5, CRHR2, CXCR4, APLNR, CCR5, CCR7, CCR1, CRHR1, ADRA2A, CXCR2, CNR2, CCR6, CCR3, CNR1, CCR9, CCR4, LTB4R, CXCR6, CCL28, BRS3, CCR10, CX3CR1

Column: jad-98-jad240063.nxml-Table_2-GPCR_1
Genes (31): MAB21L3, MCHR2, EDNRA, GIP, EDNRB, RLN2, KISS1R, FFAR3, LPAR3, DIO2, MC5R, LPAR5, GRM2, LPAR1, PTGER3, QRFPR, IKBKG, SUCNR1, PTGER1, FPR2, MCHR1, UTS2R, OXGR1, HCAR2, LGALS1, FFAR2, FPR1, GPR68, GPR39, GCGR, PTGER4
